Paper: PMC9222301
Source: Rummagene, which extracts columns of genes from supplementary tables. Genes are given as human symbols even where the study used another organism, and not in the table's order.

Column: healthcare-10-01033.nxml--RCC; healthcare-10-01033.nxml--DMU
Caption: from one another, even if the differences are small. Table 3, Table 4 and **Table 5**  Quality dimension efficiencies, bias-corrected bootstrap efficiencies, and quantilesθC1C2C3C4C5C6C7C8C9C10C11C12C13C14C15
Genes (10): C12orf57, C2, C3, C4A, C5, C6, C7, C9, PLAC8, SUPT20H
